Paper: PMC4281243
Gene lists read by software from the paper's tables and supplementary files (Rummagene). Names were converted to human gene symbols, whatever the organism studied; row order is not kept.

Column: pone.0116125.s011.xls-Sheet1-File_S3_The_highly_kidney_enriched_genes
Caption: Individual FPKM values and variance in the four different kidney samples are found in **S3 File**  The highly kidney enriched genes of Table 1 with measures of variance and individual FPKM values of four individual kidney samples. (XLS)  Click here for additional data file
Genes (20): SLC22A13, SLC36A2, SLC22A12, NPHS2, SLC6A18, MCCD1, AQP2, TMEM207, MIOX, SLC34A1, TMEM174, SLC7A13, SLC12A1, SLC12A3, SLC22A2, ATP6V1G3, SLC22A8, SLC22A6, UMOD, KCNJ1

Column: pone.0116125.s010.xls-File_S2-Unnamed_0
Caption: of 2–7 tissues including kidney compared to all other tissues analysed in the body (**S2 File**)  Group enriched genes. (XLS)  Click here for additional data file
Genes (151): SLC10A2, SLC7A9, NXPH2, CABP1, PFN3, SLC22A11, RHBG, AGXT2, UGT1A9, STAP1, BSND, DMGDH, USH1C, DPYS, REN, HOXC10, XPNPEP2, REEP6, SLC6A12, SLC17A3, CYP27B1, ERICH4, RIPPLY1, SLC6A19, CLCNKB, SLC39A5, ATP12A, CLDN16, FRMD7, CLDN19, SLC5A11, ASS1, RIDA, FAM151A, ILDR2, CCDC198, ALDH8A1, SLC5A12, PTGER3, CTSV, BHMT, DNASE1, UPB1, CLEC18C, SALL1, ASB15, RALYL, MYO3B, BHMT2, CYP4A11, LYG1, AFP, DEPDC7, CLDN14, HOXD10, MAPT, CFAP95, RGN, EMX2, MFAP3L, KCNJ3, SLC28A1, ARG2, NKAIN4, PNPLA1, APOM, PROZ, CYP4A22, SLC4A1, SLC23A3, DLGAP2, CLRN3, HNF1A, LRP2, GALNT9, POU3F3, PLA2G12B, SLC27A2, KHK, CLCN5, DUSP15, SPP1, UGT2A1, SLC34A3, ACMSD, PIPOX, TMEM213, FTCD, DUSP9, GLYATL1, IGF2BP1, RNF212B, SLC17A1, UGT2B7, GLDC, PRODH2, ACSM2A, MYOM3, PLPP4, DHDH, MAB21L3, KCNJ16, CLEC18A, CDH9, SLC9A4, AMN, ACOT6, HOXD11, SIM2, NPHS1, CHST13, ABCC2, KCNJ10, FCAMR, DAO, PCK2, KL, CYP4F2, TFAP2B, MNS1, ETNK2, DIO1, SLC13A2, SORD, HPD, CUBN, TREH, KNG1, SLC22A7, DNMT3L, SLC9A3, TUBAL3, RDH8, PIGY, TMEM132E, TMEM82, KLK6, ACSM2B, PKHD1, ALDOB, HAO2, IRX1, ACY1, FXYD2, ATP6V0A4, GATM, EHHADH, ASPDH, SARDH, SYNDIG1, GLYAT

Column: pone.0116125.s010.xls-File_S2-Unnamed_46
Caption: of 2–7 tissues including kidney compared to all other tissues analysed in the body (**S2 File**)  Group enriched genes. (XLS)  Click here for additional data file
Genes (153): CYP4A22, LRP2, PFN3, MYOM3, BHMT2, CCDC198, CUBN, PNPLA1, DUSP15, MAPT, TMEM132E, SALL1, EHHADH, REN, GLYAT, IGF2BP1, SYNDIG1, ASB15, AOC1, POU3F3, CLEC18A, CABP1, MNS1, GATM, DAO, MYO3B, SLC4A1, UGT2B7, APOM, BSND, FTCD, NPHS1, PTGER3, RGN, SLC9A4, SLC22A7, AGXT2, HOXC10, DPYS, CTSV, SORD, RDH8, SLC13A2, TREH, SLC17A1, DIO1, CLCNKB, KCNJ16, SLC5A12, NXPH2, RIPPLY1, DNMT3L, SIM2, KLK6, XPNPEP2, SLC6A19, IRX1, DMGDH, PLPPR1, DEPDC7, USH1C, UGT2A1, SLC9A3, SLC23A3, CLRN3, SPP1, CYP4F2, ACY1, AFP, EMX2, PRODH2, HNF1A, SLC7A9, TFAP2B, TUBAL3, ILDR2, PIGY, CLDN19, STAP1, MAB21L3, HOXD10, HOXD11, SLC22A11, PLPP4, KCNJ10, FXYD2, MFAP3L, SLC5A11, DLGAP2, ACSM2A, SLC6A12, SLC17A3, LYG1, ABCC2, CHST13, ACOT6, HPD, BHMT, CLEC18C, CYP4A11, SLC10A2, TMEM213, ALDH8A1, SLC28A1, DUSP9, KNG1, RNF212B, ERICH4, RIDA, CLDN16, ATP12A, GLDC, ASS1, SLC27A2, FAM151A, CFAP95, DNASE1, ATP6V0A4, FCAMR, UPB1, KCNJ3, CDH9, ETNK2, ASPDH, SLC34A3, REEP6, AMN, ACSM2B, HAO2, NKAIN4, ALDOB, PKHD1, DHDH, ARG2, SARDH, RHBG, UGT1A9, PLA2G12B, CLCN5, GALNT9, ACMSD, CLDN14, KL, TMEM82, GLYATL1, PROZ, CYP27B1, KHK, PIPOX, PCK2, RALYL, FRMD7, SLC39A5

Column: pone.0116125.s009.xls-Supplementary_file_2-File_S1_The_kidney_enhanced_genes
Caption: to be tissue-enriched (Table 1 and S2 Table) and 167 genes were ‘kidney enhanced’ (**S1 File**)  Kidney enhanced genes. (XLS)  Click here for additional data file
Genes (153): WDR72, ESM1, HAVCR1, CLDN2, EFHD1, PCK1, HECW1, ABCA4, DEFB1, ENAM, SALL3, NXNL2, TMEM139, KLHDC7A, NECAB2, FAM131C, LGSN, INSRR, SLC14A2, TAL2, HOXA9, DPEP1, CLDN8, NELL1, FMO4, HOXB9, HOXB8, BBOX1, PTH2R, DCDC2, NPR3, SLC25A48, WNT9B, SLC47A1, SUCNR1, TRPV4, TLN2, VTCN1, ANKRD33B, SLC60A1, HNF1B, TRABD2B, HOXD8, PNMA6A, SCNN1G, SLCO4C1, SLC4A4, FOXC2, SLC16A4, OTOGL, TFEC, BICC1, PODXL, RNF224, GMNC, FOXI2, ANK2, PDZK1, LRRC19, SLC7A8, RANBP3L, ENPEP, OXGR1, LIME1, EGF, PTGER1, STK32B, PAH, SMIM24, G6PC1, ZYG11A, ENPP6, HSD11B2, GCGR, PTPRO, PCSK1N, PAQR5, KCNJ15, SLC5A3, ARSF, ACY3, HSD17B14, FREM2, IL17RB, FOLR1, CCNP, PLCXD2, GSTA2, HOXC9, KIF12, CGNL1, CDH6, TRPC7, RNF183, FGF9, MMP24, AGMAT, SHISA3, MTNR1A, ASPA, ALX1, TCF24, DMRT2, RBP5, ATP6V1B1, GLIS1, KCNH6, DDC, AK4, BICDL1, SLC16A9, FOXI1, HOGA1, CA12, HPN, TMEM252, MME, EPCIP, WNK4, TRIM6, PBLD, FGF1, EXOC3L2, GLTPD2, PALM3, PARD6B, PRLR, VEPH1, SUGCT, TRPM3, CHDH, UGT3A1, CRYBB3, SLC26A1, PDZK1IP1, SLC3A1, KMO, SLC13A1, CALCR, SLC23A1, ADGRF1, OGDHL, PKLR, HOXB6, SMTNL2, KLRG2, ESRRB, MT1H, CLNK, CASR, CRB2, PLCL1, ALPL

Column: pone.0116125.s009.xls-Supplementary_file_2-Unnamed_46; pone.0116125.s009.xls-Supplementary_file_2-Unnamed_49
Caption: to be tissue-enriched (Table 1 and S2 Table) and 167 genes were ‘kidney enhanced’ (**S1 File**)  Kidney enhanced genes. (XLS)  Click here for additional data file
Genes (150): HOXB9, BICC1, TMEM139, SLC7A8, ST20-MTHFS, SMIM24, SLC60A1, TFEC, CLDN2, AK4, PTPRO, HOXD8, CRYBB3, PKLR, HAVCR1, TRPC7, SALL3, PDZK1IP1, MT1H, GSTA2, TRPM3, BBOX1, PARD6B, ABCA4, ENPP6, DEFB1, FGF1, CALCR, GLIS1, OXGR1, PALM3, TCF24, SLC4A4, MTNR1A, FOXI2, CHDH, ALPL, OGDHL, ALX1, SCNN1G, NPR3, TLN2, PBLD, STK32B, TRPV4, KCNJ15, TMEM252, HOGA1, WNK4, IL17RB, SMTNL2, PCK1, SLC26A1, EFHD1, SLC23A1, HOXC9, CCNP, DMRT2, ANKRD33B, SLC25A48, ESRRB, RNF183, LGSN, VEPH1, KLHDC7A, INSRR, PDZK1, SLC16A9, FOXI1, VTCN1, ZYG11A, DDC, MME, RBP5, PAQR5, ENAM, ACY3, SHISA3, HOXB6, HSD11B2, PRLR, FAM131C, OTOGL, SLCO4C1, ASPA, PODXL, BICDL1, UGT3A1, CDH6, FOXC2, CASR, KIF12, CLDN8, KCNH6, LIME1, PTGER1, CRB2, ATP6V1B1, AGMAT, NELL1, FREM2, SLC5A3, SUGCT, GMNC, PLCXD2, HOXB8, ESM1, HOXA9, LRRC19, HPN, FGF9, G6PC1, TRIM6, SLC13A1, CA12, DPEP1, PLCL1, PCSK1N, GLTPD2, SLC47A1, KMO, SLC14A2, EGF, TAL2, CLNK, ARSF, ENPEP, MMP24, KLRG2, RANBP3L, FOLR1, HSD17B14, ANK2, EPCIP, FMO4, ADGRF1, SLC16A4, SLC3A1, PAH, PTH2R, DCDC2, SUCNR1, HECW1, CGNL1, RNF224, WDR72, NXNL2, GCGR, NECAB2, WNT9B
